Paper: PMC12332259
Source: Rummagene, which extracts columns of genes from supplementary tables. Genes are given as human symbols even where the study used another organism, and not in the table's order.

Column: research.0803.f1.docx-1-Gene_name
Genes (19): POU3F3, DPY19L2, RNLS, CDH5, CTDP1, ITGB1, GPATCH2, ANKS1B, FAM133B, C4BPB, NRP2, DAD1, FAM222A, CDYL, DPP10, PRMT8, STRAP, CFAP54, LRRC4C
